Paper: PMC9357191 (part 1 of 28)
Source: Rummagene, which extracts columns of genes from supplementary tables. Genes are given as human symbols even where the study used another organism, and not in the table's order.

Column: cir-22-0040_supplementary_tables_s1-s7_suppst1-7.xlsx-Supplementary_Table_S3-Unnamed_3
Caption: Click here for additional data file
Genes (496): PTK2, EZH2, VCL, MAPKAPK2, USP16, LAMTOR5, XCL1, FAM184A, EPHX1, PHGDH, SDHB, COX4I1, RRM2, RNF168, ITM2B, RCC1, DCLRE1A, PTPRC, EED, MKNK2, BAIAP3, TRAT1, CCL4, PINK1, CEBPA, METTL22, N4BP2L1, THUMPD1, DMRTC2, KCNC2, SHMT1, CLCN4, ATP13A5, NRCAM, C1QBP, RNF19B, TEP1, SKA3, CCNI, ASAH2B, BTG2, BMPR2, HEMGN, HLA-DRB4, KLF2, CXCL13, PRPF38A, CDKN2C, TOMM7, GSAP, MYBPC1, SERPINI1, LEP, CANX, TCERG1L, LRWD1, IER2, STAT2, RSAD2, PDCD6IP, EIF4H, SEMA4C, TPGS1, DHRS7B, LGALS1, FCRL3, ACVR1B, DDIAS, MEST, SPINK2, TENM4, SDF2, ID2, GCHFR, DUSP6, UBXN1, TAS1R1, FGD3, DCXR, GYG1, IL7R, VSIR, MIB2, KRTCAP3, STMN1, TPTE, ARPP21, CLEC6A, LOXL3, KLRC2, MTFR1, KLRB1, H3-3B, TCF7, PRTG, FCGR2B, ZYG11B, TIMP1, CASP9, BBS1, EIF2B5, GZMB, IDI1, CXCR5, PHRF1, GEM, CD38, CYP11B2, GGA2, GBP6, ANXA3, MAPT, GLT8D1, MFHAS1, DUSP16, ABCD4, SGCB, N4BP2, CSK, GNLY, URM1, SFXN3, ARF6, SWAP70, AFP, FADS1, SKIL, CHCHD2, MMD, CFAP410, FABP4, ITGB7, SPC24, MSN, DGCR6, NCAPH, ISCA2, MINPP1, LAG3, RPS8, TYMS, SUN2, APLNR, DSC1, LTA, ADAMTS19, SRSF7, IER3, NME1, MKNK1, TRD, ADORA2B, IL1B, RPL10, TRIM59, EGR3, ARAP3, AHR, CDCA7L, ABHD12, EPHA1, NME8, SPINK1, ITGAX, CMPK2, TGFB1, ATP2B2, SERHL2, SELPLG, GMFG, SHOX2, CLEC2L, LAPTM4B, DCUN1D5, TUG1, MPRIP, TSPAN13, CPNE8, RAB8B, ABCB7, ZBTB4, CCR4, RBMXL1, WARS1, IL3RA, IL21R, IL18RAP, HAVCR2, TDRP, SLC8A1, CATSPER1, EEIG1, CMBL, TMEM127, SLC38A3, CYBB, GZMA, MYADM, POLR3K, CLIC3, TNIP3, YES1, OCA2, SCN7A, ABHD15, GPR183, DAPK3, DAAM1, PTCHD1, LMNA, RCOR3, GGPS1, NUP62, TOP2A, GJA1, GRAMD2B, RITA1, SMURF2, UBE2C, IL11RA, EIF3E, VCPKMT, GPHN, PTTG1, JUP, SMAD3, VPS28, PTGER4, PDCD4, EN2, TUT4, COG4, VPS4A, TBC1D4, PGPEP1, TRAPPC1, TNFSF10, SMOX, PLEKHG2, AGTR2, EML5, ASB13, ASB15, CDK20, NSUN5, RAB24, ME1, RWDD3, IRF8, TMEM230, MIEF2, HACD3, SLCO3A1, ARRB1, ACTN1, POLR1C, KCNMB1, GZMK, C18orf54, LRFN2, AIP, H4C3, PHKG1, NSG2, HAUS2, SAA4, COQ4, IL9R, ORMDL2, ARMCX1, CPNE2, LYN, FABP5, SF3A1, ACKR1, ACVR1, MFSD11, RHOC, MAPRE2, PCNX1, SSX2IP, CD84, MT-CYB, RPS3, DCTPP1, SMC1A, NUSAP1, TIMM21, JHY, NOG, ABLIM3, DUT, CDC45, PHF11, CELA1, NFKBIZ, TRIP10, CAT, CCL3, FAU, BACH2, CAMSAP1, UTP3, AGR2, RAP1GAP2, PMP22, CPXM1, BCL2A1, G3BP2, ETS2, DDA1, PBX3, PELI1, SARS2, RAB12, DENND4C, TP53RK, ADAM8, CDC14B, RIOX2, CDR2, FLI1, PHC1, C8orf33, C1orf56, BTF3, SLC20A1, SUGT1, FCER1G, SRGN, MESD, HMGB1, SELL, NCKIPSD, GPRASP1, FGFBP2, SAR1B, CFAP68, TBL1X, ENTPD1, ZNF398, MT-ND5, RGS4, RORC, ZC3HAV1, ID3, HGSNAT, CAPNS1, SLBP, MMP9, CBLB, PSMB9, PCNA, RCAN1, EOMES, RALGPS2, ERCC6L, BCL7B, ETV3, PLCXD2, ERLEC1, POLN, ZNF496, STOX1, ACSL6, HEPACAM, USP14, ZNF800, KRT75, TMEM97, PIK3CD, RPS15A, CCDC175, WNT7B, HSPA1B, SMPD4, DNAJC5, TTC32, ECE1, HAAO, CDKN3, MST1R, AHCY, COG5, FAT2, RNF169, TBXA2R, ELOVL7, PRELID1, GARIN1A, ARHGAP39, IKZF1, TMEM69, SELENOM, DCAF17, HLA-B, H2AC17, H3C4, ZSCAN10, RFLNB, INHBE, FBXO33, ZNF623, SPC25, NNMT, TSPAN31, RSL24D1, PANK1, ANXA1, ADCY6, DKC1, DOCK9, HERPUD1, ATP1A2, PARP16, SLC15A3, SPPL2B, ADGRL1, POU2F1, PDK1, IRAG2, RWDD2A, HNRNPA1, ARHGEF12, P2RY14, MAP3K8, PLAC8, CD99, ABHD3, WNT1, PADI3, NPEPPS, ABCA3, TLR2, NUBP1, PTPRK, GHITM, DMKN, ATP5MC2, MFF, CRIM1, LRIG1, PDE7A, SLC8A3, HOPX, LEF1, NXN, CENPH, INMT, EVI2B, SCLY, MOGS, UBA6, TSKU, DUS3L, B3GNT9, EXO1, SH3BP5, GAPVD1, C15orf62, APLN, PCSK1N, ATAD1, PGM2, DPYSL4, NPAT, TOR1AIP2, HACD1, BSDC1, FAM229B, SLC25A53, ANGEL2, ABCB1, RTN1, CTPS1, BAG3, MMACHC, CRTAM, PSAP, TSPAN33, ELL2, TRIB1, AIF1L, EMC2, NIPAL1, TTLL9, CCR6, DAG1, CYTH1, RPS11, ATG16L1, NAMPT, LEPR, PSMB10, OASL, ARMCX4

Column: cir-22-0040_supplementary_tables_s1-s7_suppst1-7.xlsx-Supplementary_Table_S3-Unnamed_4
Caption: Click here for additional data file
Genes (516): MTMR10, KLK8, HIVEP3, ID2, NOB1, C2orf81, USP6NL, INHBE, KCNA1, RCE1, CD19, OFD1, TSPAN3, BUB1, SPATA6L, HPX, MAPK14, MT-CO2, TFCP2, KMT5B, DPP4, LMAN1, RMND1, GPR155, KDM5B, HSD3B7, DHRS4, QTRT2, TLCD1, P4HB, GATA6, IFI44, CAPG, SMAD7, SIGLEC1, PLXDC1, TIMD4, AIM2, RAP1A, RUBCNL, KLK4, MPDU1, CCS, ITPRIP, PTGS1, ACOXL, HLA-B, FXN, LRP10, C1orf162, MAD2L1, LFNG, TLE1, PRKCB, STK38, MPPE1, NFATC2, ACVR1, ANKS1A, LYVE1, SCRIB, BMPR1A, USE1, H2AJ, IL1RN, MICA, GRID2IP, CUTA, CMAS, HLX, OSBPL5, MAPT, UBXN2B, TREM2, ARID1A, SH3BGRL3, MRPS2, AP2B1, CNN3, MCFD2, MAFG, HAS1, PSMB6, HMOX1, EGR2, CDH1, CDCA5, CCDC171, OLR1, GALM, NCR3, MS4A7, AFF3, BMP2K, SNTA1, HIF1A, IPCEF1, ERLIN1, NDUFS5, ENPP3, AQP3, MAP4K3, CLPTM1, TOM1, PTPN2, TOB1, TPM3, ARID5B, AKR1C3, TNFSF10, SLC25A36, FOXD2, GNG10, FRMD6, ARMCX1, APOL6, DMAC1, UGDH, COPS6, ITGB5, THRA, COMT, IRF1, BPHL, RAI1, PRMT5, TCF4, TUBB, ARB2A, PLD1, LAYN, PRDX4, SLC6A15, ADH4, ATP2B3, ACOT8, ALAS1, CYB5R1, RDH16, TSLIG3B, UBE2QL1, FLOT1, SLC7A11, TAF12, CA2, TNFAIP6, ABHD14B, FBXL4, PRF1, SPHK1, PHGDH, PKD1, SMARCC1, CBLL1, ZKSCAN3, LITAF, AMPD3, ANXA11, KRT12, RAB24, ZSCAN25, CYP2B6, C4orf46, KRTAP9-8, CORO7, SELENOW, CBX7, CTRC, EOMES, LYPLA2, PABPC4, PIGO, CYB5A, PTPN12, CENPK, SLC5A11, BIRC5, SDCCAG8, GSTO1, RCC1, RPA1, RNF111, NSMAF, NNAT, ARHGAP1, MOXD1, MAP1LC3A, ACVR1B, POU2F1, S100A4, FER, TIMM13, MFSD1, FRG1, ALDH9A1, RPL8, CCR5, TMPRSS11D, ATF7IP2, POU5F2, RFLNB, AKAP14, TMEM64, DLL1, PRCC, GABARAPL1, CARD6, PCNT, OAT, RNF208, DAAM1, TRIB3, PTTG1, ITK, FUNDC1, COX14, FGD3, CDKN1B, SELL, PRKCD, TIPRL, TOMM40L, PRSS16, HSF4, TLE3, BPNT2, WNT7B, GUF1, IFT74, STAT4, CCT7, PSME1, ARHGDIB, SRSF3, ZMAT2, CNNM2, GM2A, ZDHHC15, MRPL34, CNR2, TNRC6B, UGGT1, IL6R, GZMK, GPSM2, TRIM5, POLR2C, ZSCAN12, FBLN1, INPP5F, SLC9A9, CAPN2, TRIM16, TYROBP, MTUS2, PTMS, ST8SIA4, HAVCR2, NKG7, RNF213, THBS1, NRCAM, FAM81A, GTF2E1, RHOB, LSM2, GNLY, AGRN, TRAPPC5, EPSTI1, GLB1, CERS6, GMEB1, RAE1, MYH10, PLXNA3, TMA16, NOG, THY1, ENTPD1, USP18, SLCO3A1, PAPPA2, SLC39A14, PFKFB3, DNAJB1, GUCY2D, APOC1, VAT1L, XCL2, TECPR1, CD27, MED13, TIMM8A, PTRH2, NFKBIE, APP, LY75, ING5, SMPDL3A, NRP2, MOAP1, VPS39, PLAG1, RECQL5, SPRY2, FCRLA, NOTCH2, S1PR1, TIRAP, MUSTN1, GMNN, HCST, PRSS23, APBB1, PGGT1B, NR4A3, COX4I1, ACKR1, CCDC42, CYP3A4, SURF1, TRAF3IP2, STAC, CYP2C19, GPR183, CUL2, USP42, WDR74, GADD45A, KCNG1, FARSA, LHX6, NAAA, IFIH1, B4GALT5, KCNJ8, SMNDC1, ING3, SLC46A3, PTGER2, ATG5, BBOF1, RETREG2, KCTD2, NAALADL1, VANGL1, SRF, MISP, CNOT7, AMMECR1, IRF4, AUH, MEST, SPC25, ZC3H12A, NDRG1, HIP1, CHST15, S100A5, TYMS, MRPL15, CACFD1, CXCL6, GTF2A1, PSME2, ALOX5AP, TARS1, MARF1, CCL4, MCM3AP, RTEL1, PTGS2, RIOX2, LCP2, P2RY10, BCLAF3, INPP4A, ISG15, PPT1, RHOT2, ITGB7, MAK16, RPS19, DPY19L4, TCF7L2, PCIF1, DYNC1LI1, PITHD1, ADAMTS20, PTPN11, TREM1, MAGEL2, AHSP, RAB4B, TCF7, CHEK2, UHRF1, PLEKHM3, NDC1, PIK3R5, SCYL1, IFNGR2, TXNDC8, PDE2A, WDR11, KCTD14, GALNT3, ERCC5, CCR9, SEMA4A, METTL8, PALLD, DCUN1D2, C9orf152, CD69, F2RL1, ARHGEF4, TMEM40, PARP8, KCNA5, WDR26, CLDND1, LHFPL2, SLC30A7, CA5A, MARCKS, HSPE1, DIS3L, ANXA2, GPR15, VCP, CTHRC1, ARRB1, IFIT1, COX18, STAT1, ARRDC2, M1AP, PPP1R3C, BCL2A1, HOPX, TMEM263, SHC4, PSTPIP2, AURKA, LMNB2, ZNF513, FCGR3A, NPRL3, PLXNB2, SKAP1, RPS27, RGS22, KPNA1, TENT5C, REXO4, PARP16, CCR7, RDH10, SIDT2, ERG28, TMEM229B, SSR1, AVIL, XCL1, SRGAP3, ADARB1, ESM1, IL7R, PTPRCAP, RFX5, CCL3, HLA-C, TOR1AIP1, DSC1, PREP, PPA1, CST7, RAB20, RPS9, DTX4, NUPR1, TUBA1B, ADAM8, UCK2, SKA1, SULT1B1, RASA3, SLAMF7, BATF2, OASL, FLNA, ARMH3, EDNRB, PKD1L2, MFN2, KLRB1, ADH1C, EIF2B4, ERCC1, IRGM, CHMP4C, EPHA2, JDP2, SERAC1, ABCB1, TRIM2, RPS19BP1, TTLL11, FARSB, TEF, GGA2, ACOD1, CLCF1, RBBP7

Column: cir-22-0040_supplementary_tables_s1-s7_suppst1-7.xlsx-Supplementary_Table_S3-Unnamed_5
Caption: Click here for additional data file
Genes (537): SLAMF6, RPS14, BORCS6, AKAP19, PDZRN3, TRAF1, ZNF397, GDPD5, NANOS1, NAA20, RCN2, DHX58, SNX10, DAXX, SETD1B, MED9, ARL4D, FERMT3, CLEC4E, XCL1, TMEM45B, IFIH1, SLC20A1, TAL1, SCML1, EXT1, POGK, N4BP2, KIF2C, ZNF784, FCGR3A, TMBIM1, LFNG, CORT, PGAM1, CCL5, KIF22, ACOT9, PIK3CG, PRL, CCDC51, CYSLTR1, MAP3K5, MLF1, ARHGDIA, CD38, SLC23A2, PRCC, INPPL1, TUBB6, TTK, DCUN1D5, AHNAK, IQCB1, GINS1, MLYCD, MYO6, ELL, RIPK2, DTX1, ABCA1, LY96, CFL1, HSF5, GBP7, TTC21A, TSPAN14, LRRK1, TMEM69, SHISAL2B, CD226, RFX2, KLK8, ACTN1, DNPEP, H3-4, WNT7B, PFKFB3, BRCA1, PFN2, C9orf152, SLC28A2, EIF4ENIF1, KNL1, PPARGC1B, SEMA4A, RYR1, APOA1, NME1, CBX7, IL10RA, FBXO4, SPSB3, FRY, ZBTB32, PRPF4, SYPL1, SLC2A3, GATAD2B, MTA3, CTSC, METTL27, ANTKMT, MUC4, NUP62, ESCO2, MASP2, UBASH3B, NFIC, CCDC184, RNF43, TNS2, LTB4R, STK39, GNG3, RFLNA, NUBPL, EXOSC5, ITM2C, PALM, GCN1, IFT25, LEAP2, LMNA, C12orf75, MRPS25, ANGPTL4, CHST15, PTPN1, AK3, SMR3A, S1PR4, LMO2, TOX, GRIN2C, NSMCE1, IRAK1, CDC25B, MSANTD3, FRMD4A, PPP1R36, CTC1, WDR41, CD164L2, PRKD3, NIPBL, SPACA7, GTF3C1, PXDC1, SLC5A5, FICD, PDS5B, DKKL1, GNGT2, C21orf91, SENP7, TIMM8B, ARL2, COMTD1, ATP1B1, HAS1, ANKLE2, PLPPR4, UST, TPST2, IRF7, CUL2, CD79B, GNB4, LAPTM5, KLRC3, LGALS3, CST3, GALK1, ZFC3H1, HDGFL3, SPPL2B, SLC6A19, CRTAM, ELAVL4, BORCS7, SELENOH, CHN1, HINT2, FOXM1, INPP5F, NUDT1, CD8B, PRR11, LIPC, OR51B4, CABLES1, RALB, MS4A6A, ERI1, TNRC6B, FCN3, HYAL2, MBOAT1, CD244, RHOQ, MAPRE2, PLEKHJ1, COA5, HILPDA, PSMB8, TXNDC16, DOCK10, RAPSN, TRIO, RBM12, SAP18, GYG1, CHST12, SPRR4, HMG20A, LCMT2, SETD1A, RAB3IP, CSK, COL7A1, GZMH, AK5, TOGARAM2, EMC10, PHRF1, DBNL, PKD2, GNG12, ARPP19, SEC63, RCL1, SORL1, STARD3, MEST, GPATCH1, TREM2, ZIC5, TNFRSF13B, AFF3, MPV17L, PRKCH, ZFP64, MSRB2, ISG15, TMEM267, NCR3, MSL3, IL9R, GSTT1, SMYD1, ARID1A, SATB1, MYO1E, CD40, RAP1GAP, RNF126, INPP1, COL1A2, CASP4, NAMPT, SIPA1, GEMIN8, LAG3, PLPP1, ST8SIA6, TMOD4, CAMSAP1, TTLL11, WEE1, TOMM70, DYM, ABCC3, KPNA6, C1GALT1C1, SNRPD1, PURA, HAUS5, IL6R, MVB12B, DTHD1, ZNRF2, VRK1, MYO7A, F2RL1, CDC14A, AQP1, NAIP, PRKAR2A, CCT3, MT-ND4L, QNG1, EPAS1, IL1A, RAB34, DUSP1, EGR1, RPL13A, PDLIM4, SEC61A1, CCL4, EVL, CTNNA2, GSTM3, RABL3, DDIAS, IL7R, ME1, DHH, CDIPT, H4C8, MACF1, HERC5, NOD1, CTDSP2, CCT2, TAC3, JDP2, TTC32, GZMA, ANGPTL2, NFKBIB, EDDM3B, SASS6, CMTM3, CAPG, EYA2, GK5, PSEN1, SGSM3, ITGAE, AP3S1, KLF13, PABPC4, MTIF2, NUPR1, CA7, PHF1, DRG1, YES1, ANXA7, VTI1B, DNAAF4, RAC2, IFNG, NPLOC4, CSNK1E, CENPK, APAF1, TLE3, SQOR, LETMD1, RNF125, RRM2, GSAP, VCAM1, GNG2, NSFL1C, TCF25, SPATS2L, IL18RAP, EXOC3L4, ATP10D, UTP20, HPGDS, EFTUD2, EGLN1, PAX4, SULT1B1, SNX1, TM4SF5, GCLC, CLIC4, INPP4B, ATP6V0D2, DENND2D, AURKB, NRCAM, C6orf136, MKI67, RRP36, EGLN3, TDRP, ICAM1, LEF1, IGFBP1, CD83, SLC12A7, GPR183, POU4F2, NCOR2, TMEM151A, ITIH1, RBM3, MRI1, TNFRSF25, SLC31A1, HLA-E, EML4, GCNT2, ZFP1, LIMK2, TRIM44, YIPF4, JAK1, DNAJC5B, E2F3, MCOLN3, CDH1, VIPAS39, ABCA9, GMEB2, WDR90, PTPA, IFI30, ACTN2, CKS1B, RAMAC, METTL8, REPS2, CLCC1, CYTIP, SEC11A, HOPX, CTLA4, SLC16A14, TSHZ2, ZNF7, MTSS1, ZNG1B, KSR1, KLRD1, DPF2, MTHFR, NAB2, TMEM43, SLC17A3, LRFN1, PARP1, MS4A1, TMEM121, SYCN, MEX3D, HSPE1, RREB1, SDF2L1, SSTR2, MEA1, MYB, MED12, TSPAN13, TUBA1B, RAP1GAP2, GYPC, DYRK2, SSBP3, USP18, CCDC70, RAMP1, MMP9, PRKACA, PRDX2, HSD17B11, ARHGAP17, PRRC2A, MT-CO1, TFCP2L1, HLA-DQA1, CXCL9, TREML2, NUDT15, STMN1, GUK1, HSPA1A, FGD6, NKX2-8, APOL1, LURAP1, TOB1, ZBTB45, PSMA2, BATF2, S100A6, ADPRH, NFASC, CD99, MXD4, EEF1AKMT1, NSG2, RASA3, TBP, RNF213, CA11, SYT9, CCND1, TWIST2, LGALS1, CREG2, ELAC2, GZMB, TNFAIP6, PAQR8, CAPNS1, PMS2, FGFBP2, SHARPIN, GLUD1, GMIP, RNASE6, RXRA, RETREG2, MCM4, CCDC88A, TTC27, SESN1, RESF1, GABPA, LDLRAD4, CREM, PECR, SNX2, LSM6, OAS3, SAPCD1, RAB11FIP4, TCEAL9, GPSM2, TMEM183A, IKBKE, PARP10, RNASE10, SF1, MEF2D, ASIC1, TGM2, CREB3, MAPK9

Column: cir-22-0040_supplementary_tables_s1-s7_suppst1-7.xlsx-Supplementary_Table_S3-Unnamed_6
Caption: Click here for additional data file
Genes (524): GALNT2, HPS3, CENPK, SSR1, LAMB1, SMC4, GBP2, C18orf54, NRP2, CD40, ASRGL1, MBNL1, LSM6, SH2D3C, SLFN12L, TOR1AIP2, TRPC5, FOSB, CCL5, GLYR1, IFNAR2, RGS10, PRKAA1, RANGRF, RFLNB, HSPA1B, HSD11B1, RSAD2, MDFIC, LIMS1, ANGPTL2, CD7, AMPD1, SUZ12, VCAM1, CSRNP1, PCGF5, NMNAT3, RPS6KA5, DNAAF10, ST8SIA1, EVI2B, HSD3B1, RNPEP, ASIC4, SLC7A7, RASD2, CENPA, NELFCD, SOAT2, PIM3, NR4A3, MYCBP2, NFIA, FIGNL1, NUP93, DMRTA1, GBP7, ABI1, LIPF, MTLN, BST1, FKBP9, ACTB, TUBB2A, H2BC13, GPATCH4, B4GALT2, PLEKHG7, ST6GAL1, ABL1, CXCL16, PLS1, NADK, ENDOU, ALOX5, P3H1, CASP1, DKC1, ZNRF3, C1orf21, RPS10, TIMM8A, F2R, BACE2, TMIGD2, LRATD2, DOLK, MACIR, LGALS3, DCPS, EVA1A, API5, IRF8, DYNLRB1, RNF14, KRTAP26-1, PSMD8, EDAR, KIAA0930, ALDH3B1, FERMT3, PTGDR2, ACOT6, FGD3, SMIM19, TSC22D1, RPS2, HASPIN, LRRC20, C5AR1, APPBP2, PTHLH, WDR7, RAB37, TBCE, TMEM9, CHAD, RPS27L, RPN1, ZMYND8, ZBBX, BCAP29, LYSMD3, COX17, OAT, DHDDS, COX5B, MX2, PPP1R3A, BCAT1, HEMK1, PRDM11, GABRA2, EMB, PTPN14, CDYL, RAB27B, FXYD7, ZNF263, DENND1B, ST6GALNAC5, STMN1, STK3, KRTAP9-8, CHI3L2, DCAF4, RPS6KA2, TXK, GNS, FGD2, ITIH4, SEC11A, YES1, SETD4, CIC, GTF2A1, SELL, RCC1, CMAS, CARD19, RPS19, FUT7, LITAF, RPL36A, MTM1, CD70, CBFA2T2, SNAPC2, TCEANC2, IFIT2, ZNF566, OMP, PRR5L, MARCO, NDRG1, HCK, PKM, SIPA1, ZDHHC22, MPHOSPH9, CTSS, ANAPC16, FOLH1, OSBPL3, ELL2, GLUL, SLC15A2, KIF23, GPR137B, PRND, RBM28, CHD2, GLI3, RPS20, ERMP1, BLMH, SCAMP2, UBAC1, ACP5, CFAP119, KIT, TXNDC5, RDM1, PARD6G, BTD, TNFRSF21, PXDC1, CERK, DNAJC3, COL4A1, ATXN2L, SLC20A1, TYMS, CLASP2, WDR91, CCDC34, PSMB8, TCF7, THOC7, BZW2, RCBTB1, NRP1, KPNA1, FAS, SOS2, BCL7A, VSTM4, PLEKHB1, NECTIN3, YBX3, FAM110A, PIGK, USE1, METTL9, FBLN2, C5orf34, FGF2, ERLEC1, TNFRSF25, KIF3C, EPHA4, HEXIM1, SRGAP3, USH2A, GLB1, N4BP3, ADCY10, PCMTD1, RORA, TECPR2, SULT1B1, OAS3, CEP85, UBB, CERS4, PIM1, LPXN, ARGLU1, ELF1, PLEK, CALM1, CD79B, ANKRD17, GKAP1, HMOX2, SLC48A1, KHDC1L, MFSD2B, CAPN3, SH2D1B, POLR3F, TMPRSS11D, ERG28, TLCD4, STK40, MT-CO3, NUPR1, CCM2, CD1C, KRTCAP2, PLK4, IL17D, IFNG, MAT2A, PFKL, ADAMTS4, EPS8L1, PRIM2, RPAIN, ELL3, HSD17B8, ALG5, MFAP1, POM121, UBE2E2, TCIRG1, RILPL1, MT2A, AVEN, CELF2, ZBTB4, PIP4K2A, ZNF777, CDC25B, ANKRD37, CDKN2D, PDE9A, EPPK1, DOC2A, ZBTB43, XRCC5, GNLY, CNR1, ATP10D, PHF1, NKG7, ZC3H12A, POT1, HSD17B14, NSF, SQLE, EIF2AK4, CD6, TMX4, IP6K1, DHCR24, PGAP6, CACNG4, GZMA, THUMPD1, ANAPC5, RC3H2, ASB8, IMMT, WDR43, OLFML2B, PHLDA1, PRICKLE1, PHLPP2, PTPRK, ACCS, MYO7A, STAT2, TREML2, VIM, MED12, ACADM, CD8A, SELENOO, LTB, CCR2, TOX4, CCND2, SASH1, TBP, MTREX, NSMCE1, AIDA, CBR1, FNIP2, SLC39A1, DNAJB4, ZNF93, SRXN1, ZNF335, ZBTB5, HSPA6, CPB2, ITM2C, FSD2, IL24, CDKN1A, IFI30, PDPN, LMLN, DAAM1, PTP4A3, DHFR, MAP3K5, IL7R, OLFML1, SERP1, ATXN1, OOEP, ACBD6, DDIT4, QPRT, UTS2R, WDR75, S100A10, DNAJC4, CCL3, AQP3, RASGRF2, MPHOSPH6, PLOD2, SLC18B1, TMEM25, CDC45, PCLO, CXCR5, CCR4, TPT1, SKIC8, CHKB, IFNGR1, TMEM64, GGA3, PELO, SIRT3, SESN1, ENPP4, PGRMC2, POFUT3, HINT1, PPIC, SRSF7, IL33R, EP300, ABHD17A, IL3RA, GPX8, BAG3, RIOX2, GSS, SPINT2, TFDP1, STOML2, CCDC22, DLGAP5, MYB, TMPO, TOP2A, FARSA, EPS8L3, FBXL19, SLCO3A1, ACOT4, GOLIM4, NBEAL2, SLC12A8, CD109, ARHGAP21, SLC25A16, ST6GALNAC6, DUSP6, CST7, EML5, TNFSF8, MELK, COPB2, NME4, ZNF283, TSPYL1, AFP, PPA1, SERHL2, TMEM140, SMAP2, CEP55, SLC12A5, AXIN2, CLEC2B, HLA-A, ADAMDEC1, CPD, ARRB1, HSD17B7, UTP25, RUVBL2, VWA8, SACK1E, OPLAH, SSB, CD69, EVA1B, CLSTN1, LAMC1, FANCM, HBD, AMIGO2, PREP, ATP5IF1, CRIP1, WDR41, KCTD3, TMEM50B, FUBP3, HAT1, CX3CR1, RASGRP2, UGDH, APOBEC2, RHOQ, PSTPIP2, IL18RAP, FASLG, CYLD, AK5, CLIC1, TMEM135, ABCA1, LGR4, WDFY2, ATF3, FAM193B, WNK1, MNS1, FICD, B2M, PHGDH, CTSD, PDE2A, ETF1, RDH10, STX11, DNAJC9, RETREG1, GABRG3, IRAK3, SQOR, HMGN2, NCOA3

Column: cir-22-0040_supplementary_tables_s1-s7_suppst1-7.xlsx-Supplementary_Table_S3-Unnamed_7
Caption: Click here for additional data file
Genes (537): INTS11, TMEM50B, DUSP12, YARS1, ACTN1, CHST3, CD8B, KCNE5, MMP11, TAX1BP1, PTBP1, RAB3D, OPTN, CIT, XPR1, ORMDL3, TCF7, ZNF518B, SMAD7, ARL2, ATL2, FGD2, SDF2L1, ZFP36, ANLN, PTBP3, IFITM3, RERG, SLC25A35, ITGA7, MYADM, CDC123, INTS4, DSC2, GINS1, NSG2, SSX2IP, RIOK3, CDCA7L, SGK1, TNFSF14, DUS2, TARS1, TAF6, STARD10, PDZD8, GGT1, IDH2, KHK, GBP1, COG5, ARHGAP30, GOLM1, CBLN4, CPNE7, FARP1, TRPM6, SPINK1, NRGN, GMIP, RSU1, RPL26, MEGF11, SPAG9, SPRY2, FCGR2B, ABCG2, HPRT1, AIG1, CHCHD4, PLCG1, SCLY, FZD1, CUL9, DAXX, PDS5B, CRISPLD2, ANKS1A, METTL9, MCM2, CAMK2N1, CD180, CDK2AP2, C9orf152, NSUN5, ZWINT, TNK2, RAB3GAP2, BCL2, GRIN2B, SLC35B1, NDUFV3, PIP5K1C, GCNT1, ELF3, SUN2, DSC1, LYL1, TCN2, RHOT2, ARHGAP29, ENTPD1, CNOT3, GPR183, TEX15, GPR65, NRP1, NCBP1, AHI1, NLRC5, GAPDH, LSP1, CC2D2A, CD79B, ATXN7L2, RAB3GAP1, ZFAND2A, RER1, PLS1, CPLX1, GADD45G, RELCH, PRUNE2, KRT1, LARS1, IPO11, JMJD4, TRIM26, PRKAR1B, IFT25, UBL5, RELL1, CEP192, MLF2, ESCO2, SLC17A9, GLS, GALNT1, COX8A, TTF1, MOB3A, PPP1R12A, XPC, SEMA3A, PRDM1, CPVL, GPR171, UBE2QL1, CD274, MTCH1, NFE2, ZFHX3, RAP1GAP, ACSL3, CCDC71, RNF217, TSPYL4, CBR1, SLC10A4, DDX39A, MORF4L2, TSLIG3C, FCER1G, KMT2E, ITGB7, CNOT2, ABHD11, TFRC, TFEC, OCLN, LHB, FOXD1, SUMO3, ZNF195, AIM2, ZNF507, TNFSF8, BCL2L15, GAREM1, GOLGA2, TNRC6B, SNED1, ARSD, PCBD1, RPS14, ZNF775, ARHGEF9, GPR15, VCL, RFX5, UFC1, CXCL1, C18orf32, IFI44L, KRT12, SULT1B1, P2RX4, MTMR3, NFIC, MTPN, SLC1A5, SDHAF3, GBP2, MEST, REXO2, CAPN11, SLFN13, AP3B1, S1PR5, FKBP5, B2M, NUP214, TAS2R1, PABIR1, DUSP2, BAZ2B, NUDT16L1, TPD52, DNMT3A, CDK1, POLR1G, CKS1B, IL7R, ATP1B3, PLPP6, ITM2A, SOCS3, GOPC, HIRIP3, CERT1, SKA1, EXOC3, SLAMF6, PTPN13, GAB1, HBE1, UXS1, PHRF1, GCNT2, POLR3K, EPAS1, GALNT7, HIC1, SMR3A, MNDA, DLX3, MXI1, CHTF8, MED10, GOLIM4, SFT2D1, WDFY2, RCCD1, LGALS8, ITGAX, MYH14, FAM162A, TTK, CRNKL1, CD38, GZMK, MRPS25, BRD9, TRIM42, TPST2, RANBP6, CLPTM1L, MYL4, RBPJ, RAB11FIP1, CFAP91, CGAS, ZNF414, PLEKHA5, ARID3B, AZIN1, MYO1E, GMPPB, GNLY, GRB10, SYK, FHOD1, STOML2, DVL3, INPP5B, SLC35F2, LONRF3, LGMN, IL6R, HAUS8, C21orf91, IMP4, TCTA, DNAL4, GZMB, GNB1, CEBPD, CD81, CDYL2, NAV2, SGPP1, AK3, ADCY6, MTHFD1L, AOPEP, NCR3, ALKBH6, CD160, GPANK1, DENND2D, ALMS1, RNF113A, DENND5A, SNW1, CFAP418, UBE2E2, CNN3, LTB, RAB24, KLRC2, ZNF91, KRT86, FADS1, IPO4, PLEKHA1, CD84, SEC11C, DUSP16, MT-CO1, PCGF6, PLAUR, MAP3K8, ITPR3, SEMA5A, RAD51AP1, ELOVL2, CLCN4, SESN2, CCT6A, PTPN22, CYFIP1, EPHA6, H2AX, CCT7, TRIM27, LARP1B, CCDC126, EMB, ANXA2, TYMS, PPAT, XRN1, CEP350, RPS7, LITAF, HNF1B, KDM4C, CTSD, EOMES, ERCC5, CST7, MBOAT7, HIF1AN, GP2, IP6K1, OTUD7B, NLRP6, ULK2, PLEK, CASP5, SORT1, TYROBP, OASL, ST3GAL2, CSTA, SLC20A1, RRP12, MT-ATP6, CCL5, CDC23, PGAP1, IFI44, TMEM208, IFTAP, FAM3C, NCOA3, RNF6, AAMP, RPS2, PLEKHB1, UBN1, PROP1, ADA, APP, ERN2, TTLL10, IRF4, CD9, NCKAP1, KPNA4, IL18RAP, ISYNA1, SOAT2, PRM2, UBASH3B, MFSD1, VAMP4, ZPBP2, FKBP15, SPRR4, MRPS23, CCR7, ARMC2, MROH2A, BET1L, AKT3, ANKRD16, NDST2, HLA-DRA, CRBN, XPO7, NCKAP1L, MX1, SPC24, PRKD2, EID1, BAG2, ERCC1, NR4A2, DDX50, CYRIB, TMCC3, DTX3L, CTTNBP2, NARS1, KREMEN1, ATP10D, SLC39A14, SASS6, XCL1, VDR, ARID5A, SNRPF, LALBA, TCF3, CNOT6L, MDH1, IPCEF1, PRKX, BIRC5, ART3, SLC25A13, CLDN16, HNRNPF, NCAPH, LGALS3, NR3C1, GFPT2, FAM131B, H2BC18, COL4A5, HCFC1, RXFP3, CEP85, DNAJB1, TMEM37, PDK1, DHCR7, DENND4A, ANKRD12, SF1, DRAM1, RPL32, CTDSP1, TRAPPC14, STAB2, BICD1, ABLIM1, TP53INP2, PXYLP1, CCT6B, MRPS26, CERK, RALBP1, CLEC11A, RFLNB, THAP4, DAPL1, SMARCE1, ACOT7, PPP1R3C, CIZ1, NADK, CEP63, RAB4A, LAD1, TNFRSF17, DNAJC6, ZBTB10, FIGNL1, SYPL1, ARHGAP39, GAS2, ETS1, RPL12, ISCU, GKAP1, MLPH, MYO6, RCAN1, MATN1, SLC27A2, R3HDM1, CA11, LEF1, IL2RG, FBXO5, RPS15A, BLOC1S2, MACROH2A1, SMC6, CXCR4, TNFAIP3, CYP11B1, DBNDD2, IL9, TGIF2, RSAD2, ZNF33A, SUB1, SNAI3, ACTA1, CYP2A6, KLRD1, SLC67A1, KLRG1, ZKSCAN1

Column: cir-22-0040_supplementary_tables_s1-s7_suppst1-7.xlsx-Supplementary_Table_S3-Unnamed_8
Caption: Click here for additional data file
Genes (529): PLAGL2, RPS26, XDH, BAZ2B, PTPN1, ZNF385A, SLC25A25, ANO6, STMN1, SHCBP1, CNN3, AKAP8L, CUL4B, FAU, IMPACT, PIM1, SLC2A6, LETM1, RAD51B, GNA15, FZD6, TNFRSF1B, NSG2, GLI2, GIMAP1, CAMK1G, PHRF1, RPLP0, ADK, GRIK4, IMMP1L, MGAT4A, PCK2, MICOS10, MYCBP, AK5, RALA, RBM25, C1orf198, ORMDL3, CBLN1, PCMTD1, IL6R, CCDC93, PUS10, GLT8D2, RNLS, PLP2, RPL22, ZNF526, ZFAND6, MCUB, GPM6B, LIF, OR1F1, LHPP, LYSMD1, AKR1A1, PGF, RPL37A, ATF6, TRAM1, TSC22D1, KIR2DL4, LXN, GDF5, STARD10, YTHDF2, YTHDF3, GPR68, MEST, CHD6, RBM47, MLANA, PTPN6, S100A6, CLCN7, TIMM9, PLA2G12A, LEPROTL1, ACOT7, KRT1, SGTA, ITGAX, TIGIT, OBSCN, ST8SIA1, LPCAT4, F2RL1, PRKCB, RPL41, LSM10, SORBS3, HSD17B8, GIMAP6, HSD17B1, SMTN, NBEA, PLIN2, ID3, ZNF879, ARHGAP45, MBOAT2, PPP3CC, FABP4, CEP55, EBI3, STK39, HERPUD1, XPO6, ZBTB5, CREB3, PGP, STX12, ZFP1, CPLANE2, WAPL, MCM5, PIK3CD, ATP11C, CD22, HOPX, SETDB2, FADS1, HOXA7, DCTN4, RAB23, TAP2, TTLL6, JARID2, G0S2, SSR4, FSD1L, SCLY, ASF1B, REPIN1, RPS27A, SLC7A5, SLC51A, BACH2, HMGB3, DAP, ANP32E, UXS1, EIF2AK2, TXNIP, IKZF1, FASTKD5, STRAP, TMEM70, PIP4K2A, ANXA2, SMC6, HTATSF1, JUNB, VMAC, MAN1C1, RETREG1, SLC26A11, AKR1E2, DGCR6, AMDHD2, CD9, GYPC, JCHAIN, LAYN, SP110, PSMB6, RASD2, HMCES, DRGX, CTSH, CUL1, VAPB, MED29, POU4F1, DPAGT1, AIF1L, CCR7, ITGB7, SYCP1, LRRC9, CST7, TBCC, SDC3, KLF6, SYNE1, RPS11, RGCC, MYCL, SESN1, LSR, GPX3, IER5, DEPDC5, CSNK1E, AADAC, WNK4, GZMH, PPP2R1B, DNAJC5B, EPHA2, GABPA, PLEK, ST3GAL4, DNAAF11, EPPK1, RRM2, ASB16, PRELID1, UBE2N, RSAD2, GADD45A, LMNB2, GADD45G, PIK3R1, DNTT, MYBPH, MTG2, ZNF692, FHL1, RASGRP2, FTH1, TBL1X, CEBPD, COX7B, ARMCX1, BCL7B, ACOT8, TUBGCP4, PERM1, MYO1E, GCAT, ARHGEF12, SLC4A3, RETREG2, SCRIB, MACROH2A2, TM7SF3, RIOX2, MTFR1, THOP1, SPATA6, NIBAN1, HLA-C, HSD3B1, CIITA, ANO10, NR4A3, SNX5, SUCLA2, TDRP, PPP4C, NOTCH1, MAP4K4, RPA1, RYR3, C1orf21, HSPA1A, CWC22, NFS1, ACO1, ZMYM3, RNH1, CA1, FRS2, LIMD1, DUSP2, SUB1, CD38, NADK, ACSBG1, SCCPDH, RPS19, P2RX4, ZNRF2, CDK1, CCL5, MSRB1, HAVCR1, GZMA, NUDT12, EI24, RAB37, MT-ND3, SRSF11, TET1, GSTO1, ALG6, OSTC, TRAPPC5, NCAPH, PFKL, SFPQ, CDKN2D, DSC1, BBS10, POLQ, PDE6G, SELENOK, XCR1, TRDMT1, NAMPT, PDE8A, DIRAS2, ERAP1, BAG3, ZNF317, TMEM37, CACNA2D2, LAMB1, XAF1, VSIR, SPG11, CYFIP1, FOXO3, DCBLD2, CD101, CLOCK, NAGA, PERP, ANAPC5, CFAP20, PPP1CC, USP18, SAP30, DNASE2, C9orf85, SOCS3, ZFHX4, TCTA, GALNT18, GJB5, PRKAR2B, OSBPL3, FMN1, S1PR1, RELB, TTC4, S100A11, GRAP, RTL8B, KLF3, PYHIN1, SLC7A8, USP36, HTATIP2, SP140L, TMEM50B, ABI2, HMGN3, CEBPG, SCD, ZFP92, RBM48, IL21, RCN3, TAAR5, PHF21A, SEMA7A, ENPP2, TIMD4, WDR7, ARID5A, CDYL2, OSGIN1, HIVEP2, PCLAF, MAP9, DNAL1, CYB561D2, GLRB, ABCC6, LAGE3, PIM2, ARL2, ACVR2A, XPO7, AIG1, SRGN, NTPCR, PFKM, HCN3, FST, BRIP1, SFRP1, TNFSF11, CD74, PTPN12, H2AZ1, ADAM12, UBE2E2, RPL32, PKIG, MRPS6, SERPINB7, A4GALT, TIMP2, CENPH, OAS1, NEFH, SRPX2, SLC30A4, KCNJ8, IPMK, SYTL2, PXMP2, DNAJB1, YRDC, SVIL, TXK, WLS, SRCIN1, LCN12, GPRC5A, ANGPTL1, DPH5, PTGDR2, IFI44L, ERRFI1, TBCK, INO80C, PRKAB2, PCDHA10, NAPSA, LIX1, IL18BP, ABT1, BHLHE40, SEZ6, IRF1, SQOR, TIPE1, OTUD7A, CXCR6, CLDND1, TWF1, KLF7, HNRNPA2B1, PAX4, IDH3B, KIF5A, GPR183, ZNF18, PDCD1, CLDN23, RHEBL1, XCL2, RBM6, RGS16, ACVR1, KLHL21, CCDC122, RXRA, PSMD13, CD8A, RNF11, MAGEB3, ALPI, SNX1, SLC15A2, ZNF678, MSH2, EOMES, SGCE, LRIG1, ESCO1, LGALS1, DNAJC15, LY96, L1CAM, ZNF529, MAGEA11, NCOA3, FUBP1, FZD2, DNAJC18, NCOR2, KCNK5, ANKS1A, CHP2, DESI2, GABARAPL2, EPHB1, MYRIP, B4GALT5, IL7R, GZMB, ERMN, CEP164, CLEC6A, FBXW11, RO60, APIP, RRBP1, ELOC, BTD, AOPEP, TBC1D1, OTUD6B, EZR, CDK5R1, CEMIP2, SLC25A5, CLPTM1, LIME1, CTBS, TUBB4A, COQ10B, IPO11, TNFAIP3, ZC2HC1C, ZMAT3, VCAM1, ID2, PDXK, LCMT2, CDC42BPG, TBX4, PGK2, KDM6B, GPR160, CYP8B1, MT-ND2, LTC4S, PBDC1, ZNF296, CD48, DBP

Column: cir-22-0040_supplementary_tables_s1-s7_suppst1-7.xlsx-Supplementary_Table_S3-Unnamed_9
Caption: Click here for additional data file
Genes (530): CDK1, CELSR1, CDC42EP5, TOR3A, SH3BP5, VDAC3, HIVEP1, PRLR, KRT222, PPIB, TIPE1, ZFPM1, SLC33A1, TPT1, FAS, BLOC1S2, CENPH, FOXI1, HM13, TMC6, MRPL11, FBXO33, TMEM223, GIMAP1, IFIT1, PCGF3, SESN3, TJP2, FRS2, SCHIP1, FAM120B, GPSM2, DBT, TGFBR3, PRPF3, PRDX4, REXO1, INTS11, SEC23A, UNKL, SLC49A4, RFLNB, XRCC1, TIMP2, GNB4, GPR68, SEMA4A, CMPK2, LYSMD2, ADAM9, MYG1, ASRGL1, AMN1, PAN2, SLC2A6, NCKAP1, BCAS2, HOXA9, PDE2A, MMP19, TMEM39A, WIPI1, B2M, ABCA1, DPP3, TTC13, CCL3, H2AB2, ENC1, ACAT2, GPAM, IFIT1B, BRF1, POLD2, GJA4, RGCC, PRR11, SAP18, ACP1, ABCC2, S100A11, CNOT7, AMIGO2, ST3GAL4, PHRF1, SLAMF6, STEAP4, JADE2, SNPH, KCNE3, UBE2H, CDKN1A, TRIM42, NKX6-2, UBE2L3, UBD, AAGAB, GSDMD, MRPS22, PLEKHF2, CCNB2, TRMT10B, MAL, SLC16A6, VKORC1, PDLIM7, HMGB1, IL10RA, PKIG, ASNS, GPR137C, PLAGL2, NAPSA, SLC19A1, ACTB, CELA1, ADAM10, FCGR2B, KIR2DS2, AGTR2, SF1, DTWD1, ZNRF1, PRPF31, C9orf85, OR52A1, AP3B1, SERPINI2, KIF4A, CSNK1G2, PDCD4, TNFRSF17, ZC3H12A, PECAM1, USB1, NRGN, LTB, EDNRB, TLN1, ABLIM3, IGF2BP1, RAB3IP, MYO3A, RANBP1, TSPO, HPS3, UQCRC2, HAUS6, CSMD3, ACKR5, TK2, EIF2B5, USP4, KCTD3, PLXNC1, SCML4, AHCY, DUSP6, P2RX4, MIF4GD, SEC11C, MFHAS1, RIOX2, SLC28A1, MT-ATP8, SH2D3A, JAML, STOML2, CCL22, ETS1, SH2B3, TMED9, PHC1, IL1R2, ZBTB3, TOP1MT, OC90, CPXM1, BUB3, FKBPL, C1GALT1C1, SNX14, KDM6B, IFNG, SKIC8, DTX3L, PACS2, HOXB9, SRSF7, MAPK3, NCK2, CCR2, SLC16A10, WNT3, EN2, CASP1, IFT25, CAPZA1, PTGR1, SYNE2, LITAF, CD55, LMNTD2, RPL36, GUCY2C, BEX2, NMRAL1, ERCC5, PLAC8, SMIM3, CLCN7, ITM2C, IL3RA, ARMC1, ATP1A2, TBC1D14, RAD51, LLGL1, CXCL10, TREML2, AHR, RPS16, HLA-DRA, TSNAXIP1, ATG9A, C2orf68, CDYL2, SPSB3, MPRIP, KLK8, SPAG7, XIRP1, PTGES, CRIP3, GPSM3, ZNF777, HEXA, BKGD, ADAM8, ZBP1, ID2, C19orf12, WDHD1, FBXO22, SLFN13, ZBTB7A, ABCC1, GSTCD, MFAP3, PDLIM1, TYROBP, TAPBP, NDRG3, RETREG1, EVL, NELL2, B4GALNT4, KRT20, PATL2, CYP11A1, FCGBP, COX6A2, TFDP2, MAK, C1QBP, DTNBP1, PRKCZ, ATG3, HUS1, SRR, RAP2C, ZEB2, THBS1, TAX1BP3, KLRD1, ATF5, CSE1L, ADAMTSL3, FGD3, NKG7, SAP30L, NCAPD2, EZH2, ATRN, LGALS3, BAG2, ARL2, TLR4, IL7R, GAS1, PGM3, VCAM1, GPR25, LRP6, TNFRSF18, ZNF239, TEX264, FGF2, PTGR3, RPS6KA2, IL10RB, NSD2, ZNF841, CWC15, TRAF3, SLC41A3, ABHD11, TSLIG1, PITPNM1, IL15, STX5, NUCB2, ATRX, ACOT7, GNLY, HACE1, SLC5A1, VASP, CEPT1, NR1H4, SLC67A1, KLHL2, CUTA, POC5, SLC7A8, MN1, SNX1, IFITM3, DPM1, CATSPERG, PRKRA, ST6GALNAC1, EPHX2, CENPK, BPHL, CHST7, WDR43, AEBP2, TNNT2, MSRA, NTMT2, KCNJ2, SRRT, TPSG1, PRMT8, IL17RA, SLC12A5, CASK, RTN4RL1, GZMA, RAB31, KDM1B, CCR7, SETD1A, EXT2, CHD8, ELAVL1, CLIP4, HACD1, SUGT1, SLAMF7, CHMP6, TMEM86A, RAP1B, CGAS, RELB, CAND1, MXRA7, TRAPPC6A, ACYP2, DUSP1, PPP2R5A, FLOT2, ARFIP1, CAPRIN1, MAPDA, TRIB2, RBM39, SYNE1, TUBGCP4, B3GNT5, PLAAT3, KLRG1, DNAJB2, INPP5A, NFU1, PREP, RPS14, TUSC2, TNS1, ZBTB12, ADRB1, FOS, SAFB, TBC1D32, CCL5, SOX4, JMJD6, LDLRAP1, TNFRSF9, WARS1, CRLF2, LAIR1, IFFO2, RWDD2A, TBC1D12, IRS2, SLC8A3, TBKBP1, XCL2, CARD6, TXN, MYO10, MCM10, CCT2, CA2, SOCS6, ZNF618, CKAP2L, MIF, DLGAP5, TRAPPC1, RCN2, PRKCH, BAZ2B, XAF1, JUNB, PELO, DNTT, NACC2, ECM1, TRAF4, NAB2, DBI, GM2A, ZNF655, IL18RAP, CRIP1, SPRY2, MAPRE2, CIAO3, CMC1, KCNA5, S100A9, GPR155, MGST2, DENND5A, LIMD1, CLNK, PTPRM, AP5M1, OAS1, CCR5, CSAD, TUBB2A, ABCC4, PPFIA4, KLF3, LAIR2, AMIGO1, APH1A, CC2D1A, CCL4, GBP6, RUFY1, CHST15, SIDT1, ATAD5, ADPRM, SYNJ2BP, CRISP2, CRX, UBE2J1, EPHX1, CD7, PHGDH, CRCP, TFDP1, PDK1, CD1C, DIAPH1, TBC1D19, TNFRSF1B, LPGAT1, ID3, B3GALT4, CDC42EP3, XBP1, TMCO1, C1orf54, MT-ND4, TTR, GPD2, ANGPTL2, CANX, ADGRG3, CEP70, UBASH3B, HACD3, IL2RG, YTHDC1, TMEM14C, SNX31, MIGA1, IFI35, GDE1, PTPN13, PGM2, CREG1, LGALS1, SH2D1A, PARP12, HSD11B1, ACVR1B, ADAMTS3, MAP3K5, RGS10, WNT5A, MID1IP1, PGLYRP1, TBC1D23, TAF5L, DIPK1A, TRAFD1, TLR8, POLE, PPP1R13B, PIN1, SEC61G, HSH2D
